Paper: PMC2754418
Source: Rummagene, which extracts columns of genes from supplementary tables. Genes are given as human symbols even where the study used another organism, and not in the table's order.

Column: 1472-6785-9-20.nxml--SNP
Caption: 0.197 (Capore) (Table 1). Observed heterozygosity of the loci determined from SNP frequencies (Table **2**)  Locus, SNP, major allele frequency (m.a.f), observed heterozygosity (Ho), expected heterozygosity (He), Fst values and deviations from Hardy-Weinberg equilibrium (p-value) for each genotyped SNPACVR2BCASTCSN3CTSKDESHLA-DQA_1HLA-DQA_2HLA-DRBFABP4FN1GDF9GHRIL4IL2_1IL2_2ITGB1LGBMTNR1AGDF8PRNP_1PRNP_2TLR4U80Mean
Genes (14): FN1 ACVR2B CSN3 IL4 GDF9 CAST MTNR1A FABP4 GHR MSTN CTSK DES TLR4 ITGB1
